Paper: PMC11003637
Gene lists read by software from the paper's tables and supplementary files (Rummagene). Names were converted to human gene symbols, whatever the organism studied; row order is not kept.

Column: ppat.1012135.s016.xlsx-Figure_2B-C-Animal_ID
Genes (10): DIO2, ARHGEF15, F5, PRB3, DIO3, GPANK1, C6orf47, F2, BAG6, F3
